Paper: PMC5518101
Gene lists read by software from the paper's tables and supplementary files (Rummagene). Names were converted to human gene symbols, whatever the organism studied; row order is not kept.

Column: 13073_2017_452_MOESM2_ESM.xlsx-1_Putative_promoters_and_CFEs-gene_name
Caption: (Fig. 6; Additional file 1: Figures S86 and S87, and Supplementary notes 1 and **2**)  Knowledge-driven analysis results. (XLSX 13 kb)
Genes (9): AGAP1 DLG2 HIP1 PDE4D RBFOX2 TANC2 TRIO TTC28 ZBTB20

Column: 13073_2017_452_MOESM2_ESM.xlsx-1_Putative_promoters_and_CFEs-Ensembl_gene
Caption: (Fig. 6; Additional file 1: Figures S86 and S87, and Supplementary notes 1 and **2**)  Knowledge-driven analysis results. (XLSX 13 kb)
Genes (7): AGAP1 DLG2 RBFOX2 TANC2 TRIO TTC28 ZBTB20
